Paper: PMC13635309
Source: Rummagene, which extracts columns of genes from supplementary tables. Genes are given as human symbols even where the study used another organism, and not in the table's order.

Column: Table1.xlsx-Supp_Table_1-Unnamed_2
Genes (25): EFNB3, GALNT11, EVPL, MT-CO3, NIPA1, SS18L2, ATRX, HLA-DPB1, QTMAN, SH3PXD2A, AKAP11, MRPS33, MT-CO1, TP53, CLCN2, ARID1A, CAND1, RNF40, FBRS, ZNF707, ABCA13, HMCN2, UQCC3, SBNO2, ZNF618

Column: Table1.xlsx-Supp_Table_3-Unnamed_1
Genes (17): PCLO, SMAD4, OR4C15, ORMDL1, CDH9, LRFN5, MC4R, PNLIPRP3, CDKN2A, MUC6, TP53, MT-CYB, ADCY8, CFHR5, CHST9, TRIM49C, IRX1

Column: Table1.xlsx-Supp_Table_7-Unnamed_3
Genes (26): RNF40, EFNB3, GALNT11, HMCN2, FBRS, CLCN2, GRWD1, ZNF707, UQCC3, ABCA13, ARID1A, MT-CO1, AKAP11, SH3PXD2A, MRPS33, QTMAN, NIPA1, MT-CO3, EVPL, TP53, CAND1, HLA-DPB1, SBNO2, ZNF618, ATRX, SS18L2
